Gene lists read by software from the paper's tables and supplementary files (Rummagene). Names were converted to human gene symbols, whatever the organism studied; row order is not kept.

Genes (12): LMX1A, PAX6, OLIG3, FOXG1, SP8, SOX1, SOX2, NR2F1, MEF2C, TTR, TCF7L2, EMX2
Column: 41556_2022_929_MOESM5_ESM.xlsx-Fig_2e_f-Unnamed_3

Paper: PMC9203281
